Gene lists read by software from the paper's tables and supplementary files (Rummagene). Names were converted to human gene symbols, whatever the organism studied; row order is not kept.

Genes (12): MMP2, VEGFA, GAL, STAT3, MMP9, EGFR, CXCL9, HGF, TNFSF11, CXCR3, PTK2, MET
Column: ijms-19-01462.nxml--Gene_Name
Caption: tumor suppressive miRNAs that are involved in the invasion and EMT induction in OSCC (**Table 2**)  Invasion-related microRNA (miRNA) in OSCCmiR-200 family (miR-200a, miR-200b, miR-200c, miR-141, miR-429)SNAI2/NUAK1PAK1YAP1EZH2SNAI1/ZEB2miR-21upregulating MMP2NME4BCL6FBXW7upregulating IGF-1R/CCR7included in exosomemiR-222-podoplaninGIT1SP1ESRRAMMP9/MMP14Wnt-7bCD44v3/hrxokinase 2ABCG2SIX1METCHD9/WRNTIMP-2NLRP3TRIM14FAPHOXB7PDGF-A

Paper: PMC5983574
